Paper: PMC4145254
Gene lists read by software from the paper's tables and supplementary files (Rummagene). Names were converted to human gene symbols, whatever the organism studied; row order is not kept.

Column: fgene-05-00281.nxml--Gene
Caption: Table **2**  Phase II drug metabolizing enzymesGSTA1GSTA2GSTMGSTP1NAT2UGT1A1UGT1A3UGT1A6UGTB7UGTB17EPHX1EPHX2SULT1A1SULT1A3SULT2A1
Genes (13): EPHX1, EPHX2, GSTA1, GSTA2, GSTM2, GSTP1, NAT2, SULT1A1, SULT1A3, SULT2A1, UGT1A1, UGT1A3, UGT1A6
